Paper: PMC8928280
Source: Rummagene, which extracts columns of genes from supplementary tables. Genes are given as human symbols even where the study used another organism, and not in the table's order.

Column: bmjopen-2021-059150.nxml--Session_1
Caption: Each arm consists of six 3-hour weekly sessions (see **table 1**)  The standardised I-BMS sessions for children with AD and their parent caregivers (arms 1 and 2)C1C2C3C4C5C6
Genes (5): C2, C3, C4A, C5, C6
